Gene lists read by software from the paper's tables and supplementary files (Rummagene). Names were converted to human gene symbols, whatever the organism studied; row order is not kept.

Genes (92): ADAM33, ADRB1, AKT1, ALOX15, ALOX5, APAF1, BAX, C3AR1, CCL11, CCL5, CD40, CD48, CD86, CHI3L1, CLCA1, CPA3, CRTAP, CTSC, CTSG, CX3CR1, CXCL8, DUSP1, EIF5A, FOXP3, FPR3, GADD45B, GPX3, GZMH, HLA-DQB1, HLA-DRB1, IFNG, IL10, IL13, IL17A, IL1R1, IL1R2, IL2, IL2RB, IL33, IL4, IL4R, IL5, IL6, IL9, IRAK3, ITGAL, ITGB7, ITGB8, LCK, LGALS3, LYN, MAPK13, MSR1, MUC2, MUC5AC, MUC5B, NCF2, NFATC1, NFKBIZ, NLRP3, NOS2, ORMDL3, PHLDA1, PI3, POSTN, PRKACA, PRKACB, PTGER2, PTPRC, RNASE3, S100A9, S1PR5, SCD, SELL, SERPINB2, SERPINB4, SMURF1, SOS1, SPN, SPP1, STAT1, SVIL, TAGAP, TCF21, TGFB1, TLR4, TNF, TNFAIP3, TRIM37, TSLP, VCAN, ZAP70
Column: main.nxml--Gene_symbol
Caption: method for the analysis of MSR1 expression on protein extracted from PBMCs is provided. **Table 1**  List of the 94 genes studiedADAM33ADRB1AKT1ALOX15ALOX5APAF1BAXC3AR1CCL11CCL-17CCL5CD40CD48CD86CHI3L1CLCA1CPA3CRTAPCTSCCTSGCX3CR1DUSP1RNASE3EIF5AFOXP3FPR3GADD45BGPX3GZMHHLA-DQB1HLA-DRB1IFNGIL-10IL13IL-17IL1R1IL1R2IL-2IL-25IL2RBIL33IL-4IL4RIL5IL6IL8IL-9IRAK3ITGALITGB7ITGB8LCKLGALS3LYNMAPK13MSR1MUC2MUC5ACMUC5BNCF2NFATC1NFKBIZNLRP3NOS2AORMDL3PHLDA1PI3POSTNPRKACAPRKACBPTGER2PTPRCS100A9S1PR5SCDSELLSERPINB2SERPINB4SMURF1SOS1SPNSPP1STAT1SVILTAGAPTCF21TGFB1TLR4TNFATNFAIP3TRIM37TSLPVCANZAP70

Paper: PMC5196092
